Paper: PMC2866009
Gene lists read by software from the paper's tables and supplementary files (Rummagene). Names were converted to human gene symbols, whatever the organism studied; row order is not kept.

Column: v1.xml-Table_2-Gene
Genes (12): ITGB1, TF, TFRC, HSP90B1, CSPG4, PODXL, CD44, TNC, PTPRZ1, SLC3A2, THY1, CD276

Column: v1.xml-Table_3-Gene
Genes (11): THY1, TFRC, PODXL, CD63, RPN1, B2M, CSPG4, PTPRZ1, BSG, APMAP, MRC2
